Paper: PMC12639963
Source: Rummagene, which extracts columns of genes from supplementary tables. Genes are given as human symbols even where the study used another organism, and not in the table's order.

Column: 12885_2025_Article_15156.nxml-Table_3-Gene
Genes (30): ADAMTS18, APOA5, ARHGAP28, C2CD3, CDC6, CUBN, DNAH2, DNAH3, DNAH9, DRC7, DSG4, FBXW10, IGSF22, KLK14, LRRK2, MAP2K3, MBL2, MUC6, MYH13, NCOR1, NLRP1, NLRP14, OR9G1, PITPNM2, RIPOR3, RNH1, SEPTIN9, SGSH, SUPT6H, TMC6
